Source: Rummagene, which extracts columns of genes from supplementary tables. Genes are given as human symbols even where the study used another organism, and not in the table's order.

Genes (15): TIMM13, TOMM40, ING3, GEMIN4, RPL19, DMAP1, SUCLA2, RPL38, CDC40, RPL28, RPS18, CCDC12, SNRPC, RBMS1, MYC
Column: mmc2.xlsx-Table_S1-Table_S1_Image_embedding_of_confocal_microscopy_images_of_3xFLAG-tagged_cell_lines_related_to_Figure_2

Genes (16): TIMM13, TOMM40, CDC40, ING3, MYC, RPL28, DMAP1, CCDC12, RPL19, IMMT, SUCLA2, GEMIN4, SNRPC, RBMS1, RPS18, RPL38
Column: mmc3.xlsx-Table_S2-Table_S2_Image_embedding_of_raw_wide-field_images_of_3xFLAG-tagged_cell_lines_related_to_Figure_2; mmc4.xlsx-Table_S3-Table_S3_Image_embedding_of_deconvolved_wide-field_images_of_3xFLAG-tagged_cell_lines_related_to_Figure_2; mmc5.xlsx-Table_S4-Table_S4_Image_embedding_of_confocal_microscopy_images_of_9xFLAG-tagged_cell_lines_related_to_Figure_2; mmc6.xlsx-Table_S5-Table_S5_Image_embedding_of_raw_wide-field_images_of_9xFLAG-tagged_cell_lines_related_to_Figure_2; mmc7.xlsx-Table_S6-Table_S6_Image_embedding_of_deconvolved_wide-field_images_of_9xFLAG-tagged_cell_lines_related_to_Figure_2; and 1 more

Genes (15): MYC, RPL38, IMMT, SUCLA2, SNRPC, DMAP1, GEMIN4, RPL28, RPS18, CCDC12, CDC40, RBMS1, ING3, TIMM13, RPL19
Column: mmc8.xlsx-Table_S7-Unnamed_2; mmc9.xlsx-Table_S8-Unnamed_2

Genes (14): RPL28, RPL38, SNRPC, CDC40, GEMIN4, RPL19, RBMS1, CCDC12, DMAP1, MYC, RPS18, TIMM13, SUCLA2, ING3
Column: mmc10.xlsx-Table_S9-Unnamed_1; mmc13.xlsx-Table_S12-Table_S12_Multimodal_embedding_of_the_integration_of_images_and_PPI_network_of_9xFLAG-tagged_cell_lines_related_to_Figure_4

Genes (328): RPS3A, PPIL3, KAT5, ANO6, RPS12, RPL12, EDF1, RPL7, RPL27, CACTIN, DHX38, AP3M1, RPL23, CCT4, ESS2, TIMM13, SCAF4, HNRNPR, GTPBP4, RRP15, CCT8, RPL5, MRPL46, KRR1, CDC40, RPL38, HNRNPH1, NMD3, CCDC124, KRI1, YEATS4, CORO1B, RPS26, SCCPDH, CAPRIN1, BCAS2, CFL2, RAVER1, CHLSN, SNX27, RPS27, CNOT6L, RPL14, SNRNP200, DHX8, MRPL48, GCFC2, RBMX, EEF2, RPL6, GNL3L, FEN1, RPL36, RPL35, GEMIN5, PRPF19, BTF3, RBM7, PSMA4, DPM1, YARS1, MRRF, MAZ, RPL3, XAB2, PRKDC, PPIE, NAP1L4, RPL18A, RPL31, CWC15, CWF19L2, PAK1IP1, VBP1, HSD17B4, RPL21, TOMM34, RPLP1, ACTL6A, PSME3, TAF15, DHX35, RPSA, SLC47A1, RPS8, TSR1, RPS2, RPLP0, SERBP1, RPL10A, RBM12B, PPAN, TUBG1, PPIL1, C8orf33, APEX1, GRWD1, TRMT112, HSD17B10, RPL8, ZNF622, GPKOW, CDC5L, RPL9, G3BP1, PARN, DMAP1, ANXA11, TRMT10C, CLPB, SLX9, RPL13, EIF2S1, RPL10, RAB5A, NAA15, PDIA3, SAFB, RPL27A, DHX9, DHX30, WDR1, SBDS, SRCAP, PDCD5, RPL19, RPS17, EP400, RPL37A, RPL35A, TRRAP, RAN, RPL18, BYSL, RPS25, CTTN, RPS19, NPM3, EIF1AX, RIOK2, CLCN3, ARPC3, SRP9, HNRNPUL1, NMT1, DNAJC3, ARGLU1, SNW1, SNRPE, TFIP11, RPS4X, GTF2F2, GADD45GIP1, PURA, HNRNPA3, RPS28, KPNA4, PCID2, RPL30, RPL4, RPL13A, SNRPD2, SMARCA5, ALDH3A2, RPL29, PDCD10, PPIL2, USP31, UBE2I, CCDC12, SRP14, RPL22, LARP1, RPL26, RPS9, AQR, SNRPC, MTA2, RPL17, GNL3, TIMM8A, DNAJC17, YBX1, PRDX1, FARSA, BRD8, TCEA1, ABCF2, HELLS, EXOSC3, IPO7, S100A13, MYC, PES1, MYBBP1A, DDX20, GEMIN2, RPS20, RPS13, RPS27A, RPS15A, IDH3B, RSL1D1, CFL1, HMGN2, PNO1, MTPN, MANF, ZNF830, TMA7, GEMIN4, CHD4, CCT5, DNAJC8, RPL24, SLC38A1, NCS1, PSME3IP1, RPL28, DDX3X, RPS5, CCT7, RPL34, HNRNPA0, SMNDC1, TIMM8B, PRPF38A, TCP1, NCOA5, PPHLN1, EIF5A, SNRPD1, RPL23A, UBE2M, ATP5IF1, RPS18, LIN7A, PDIA4, NOP16, EWSR1, HNRNPK, UBE2O, AIDA, DDX17, PRPF8, KHDRBS1, EFTUD2, ATP2B3, RPS14, USP10, SNRPA, RPL36A, EXOSC10, RPLP2, NOB1, SLU7, UBR5, RPL7L1, CCT6A, ZNHIT6, CHMP1A, SAFB2, NOP53, MTREX, PLRG1, TFB2M, EXOSC4, RPS11, ILF3, ELAVL1, GNL2, RUVBL2, LRPAP1, NCBP2, RRP12, SNRNP70, SRGAP2, ERP29, LONP1, TCERG1, PCBP1, CDK1, FARSB, CRNKL1, SNRPD3, CCT2, PPWD1, RPS23, ZNF326, TXN, RPS16, ILF2, NPM1, NAP1L1, RACK1, FKBP3, FUS, CYCS, RPL32, EIF6, RPS3, STRAP, STAU1, AKAP8, RPS7, RPS21, RPS6, SNRPF, ANXA7, ARF6, EFHD2, HNRNPL, SYF2, CALD1, KPNB1, EXOSC2, SUCLA2, ISY1, GPATCH1, EIF3E, RPL15, RPL7A, SMN1, DIMT1, LYAR, RUVBL1, RPL11, SUCLG1
Column: mmc10.xlsx-Table_S9-Unnamed_3

Paper: PMC13615500
